Paper: PMC13691268
Gene lists read by software from the paper's tables and supplementary files (Rummagene). Names were converted to human gene symbols, whatever the organism studied; row order is not kept.

Column: mmc2.xlsx-Pos_vs_non_MS-Unnamed_6; mmc2.xlsx-Neg_vs_non_MS-Unnamed_6
Genes (956): H3-7, FAH, MCEMP1, CD177, SERPINC1, CTSD, DYNLL1, THBS3, SPP1, OLFM1, CCT2, H2AZ2, ITIH2, RP2, USP14, VDAC1, RPN1, C4BPB, TTR, APOH, CNN2, GAPDH, ACTN1, STXBP2, PDIA6, HBG1, RAB10, NAPA, HSPD1, PPIF, OLA1, UBE2V1, MASP1, ANXA11, COLEC10, CFP, KLKB1, SERPINB3, IGFBP5, PRTN3, GNAI3, PRDX1, DBNL, DLK1, MADCAM1, CRTAC1, PDCD6, HCLS1, SLC44A1, RAN, CAPZB, ARPC1B, RPSA, STMN1, SPINK5, HABP2, MPIG6B, ASGR2, PCBP1, RARS1, VCAM1, GNB1, ABHD16A, HNRNPC, C4BPA, ACTB, MYH3, PSMB6, PTGDS, PSMD2, AP2A1, CD109, RPL29, ANXA2, HK1, MST1, HSP90B1, ATP2A3, CAT, DSG2, RPS14, PIP, F2, CRIP2, RPS3, CSTB, TRAP1, PRDX2, MMP9, CYB5R3, MBL2, MINPP1, FMNL1, CFL1, PAICS, TIMP3, C2, CLTC, ARPC4, CCT5, DCD, CCT6A, COX5B, ACP1, CPN1, PEPD, NCCRP1, QSOX1, DMTN, CLIC1, VASP, PODXL, FBLN1, CD55, LCAT, HBG2, SERPINA1, ACAA1, ANK1, F11, SERPINA4, CCT8, PF4, FLOT1, PHB1, BST1, TGFBI, ORM1, ANXA7, CD58, WARS1, PRDX3, RPS4X, NUDC, APMAP, RNASE4, C9, SERPINF2, RAB32, B3GNT2, RPS25, MYH4, F9, TPM4, ATIC, CCDC80, CPN2, CHGA, F5, STX11, PDLIM1, COX4I1, CILP2, SLC25A1, MPO, ALAD, TMX1, EIF4A1, LIMS1, HADHB, POF1B, EIF4H, RPL18, SND1, CUTA, ATP1B3, ICAM2, ICAM1, TMEM109, MSN, PDCD6IP, ATP5ME, PYGB, ANPEP, TFRC, CAVIN2, COL1A2, GOT2, ECM1, DMBT1, RAP2B, ATP6V0D1, RANBP1, C1QB, JUP, LDLR, CALR, NRCAM, RAB7A, TF, CORO1C, UBA1, NACA, ACTA1, COLEC11, PRKCB, CD36, ARF6, IDH2, YWHAZ, WFDC2, ITGB2, LYVE1, ADAM10, HBZ, F13A1, ELANE, BTD, NAP1L1, SAA1, G6PD, APOC2, FLNA, PROS1, CPNE3, EEF1B2, CTBS, RNH1, POSTN, PLS3, A2M, THBS4, NPC2, SLPI, TUBB4A, IGF2, RPL22, LGALS3, TGM2, NME3, ITLN1, ALDOA, CTSG, BCHE, TUFM, APOE, TUBA1C, EEF2, BLMH, ARG1, RPS3A, RPLP1, CSF1R, NAGLU, VWF, CD9, SPTB, COPA, CALML5, AFP, SFTPB, MYL9, PON1, RPL4, CFB, PNP, MARCKS, TGOLN2, H1-5, TUBB3, CD248, GDI2, IGFBP4, EHD1, NCAM1, ARHGDIB, GNG5, MYL1, TUBB6, FSTL1, SACM1L, TPM3, CD81, EFEMP1, COL18A1, CSPG4, HSPA8, PCOLCE, ENO1, DDX39B, FASN, GLIPR2, C1R, LDHAL6B, ANXA5, HSP90AA1, S100A4, FABP5, NID1, CAPN1, RPLP2, CCL14, C4A, CPQ, GAL3ST1, ITIH4, CTSB, CYRIB, AHSP, GANAB, TPI1, FGL2, CLU, SCGB1D2, DSC3, ARPC5L, CKM, HNRNPM, CTSZ, TNNT3, C1QC, S100A6, RPS10, ICOSLG, TXN, RDH11, BRK1, MS4A1, PROZ, ATP2A2, BPGM, SLC2A1, GP1BA, ATP5MF, HSPA5, AK2, GNAQ, SLC25A5, RTN4, EEF1D, YWHAB, CHL1, ITIH1, RPS16, GP9, RAB2A, LDHB, ATP5F1B, GNA13, SNAP23, IGFALS, FGG, FAP, CFD, SERPIND1, LRP1, STIP1, GPLD1, RPL7A, PLIN3, PLEK, C8B, APOC1, SMIM1, DSC2, ANXA1, CRP, VCL, PROC, CAP1, FLII, C8G, HBD, TLN1, PRDX6, SLC29A1, ADAMTSL4, DAG1, ALB, EFHD2, ROBO1, FLG2, SHBG, TIMP1, RDX, PECAM1, MSLN, ASPN, GNB2, CCT7, ISLR, STXBP3, ETFB, COL3A1, FUCA2, ORM2, GP1BB, BASP1, CDH1, FLOT2, KPNB1, CDC42, NRP1, TPM1, FHL1, HEG1, CAPZA2, GP5, CANX, HSD17B4, CFI, SHMT2, ESAM, IL1RAP, SEPTIN2, PHB2, PABPC1, SERPINB6, ABHD14B, LILRA3, AMBP, TNC, IL1RN, RAC2, EXTL2, MYH9, PRCP, LGALSL, MMRN2, DSC1, DNM1L, COL1A1, SLC3A2, RPS7, ATP2B4, CAPZA1, MEP1A, SCP2, LBP, GSN, HSPB1, MEGF10, SAA2, LAP3, LTBP1, CD5L, CAMP, CNTN1, PON3, NOTCH3, ENO3, HSPA9, DECR1, RPS20, LDHA, TUBB1, DSG1, UGP2, SOD3, HSPG2, PKP1, CP, ITGB3, CS, PDIA4, SFTPD, KPLCE, PRDX5, OIT3, C7, COMP, FCGR3A, IMPDH2, ARRB1, FETUB, MTHFD1, MMP2, RAB5B, RPL11, ANXA3, VDAC3, PIGR, PCSK9, PGK1, C6, C8A, UBE2L3, MASP2, RPS12, CTSA, ILK, OLFM4, IGDCC4, F11R, RPN2, NME2, FGB, FCN3, COL6A3, ACAT2, CD93, CNTN4, IGFBP6, RPS13, LRG1, APOD, LUM, LGALS1, FUCA1, DDB1, GSR, PHGDH, HBB, HADHA, VCP, HNRNPU, ASPRV1, ITGAM, SERPINB12, GSDMA, IDH1, CLEC3B, SERPINA10, PPIA, GC, ERP29, HYOU1, H1-4, SRM, APOB, GSTO1, SPP2, MYH1, C4B, RAB1A, VDAC2, LTF, IGFBP2, IGLL1, COL12A1, GNB4, DDOST, SDHA, HSPA4, PKM, HRNR, IGFBP1, GLRX, BLVRA, OGN, RAB1B, STIM1, PSMA3, AHNAK, TALDO1, PGLYRP2, SERPINA3, WDR1, SLC25A3, HNRNPK, RALA, FERMT3, H2AC21, MYH6, NUTF2, MYH7, CD14, SERPINA11, INHBE, PRG2, FLG, COL6A1, PLTP, RETN, S100A7, CCT3, ECHS1, GLOD4, YWHAG, FKBP1A, COTL1, EZR, MCAM, CCL15, OLFM2, GNAI2, SLC25A11, CST6, SPARC, CDH5, ZYX, COL10A1, FABP4, ALCAM, DLD, CDH2, EIF3B, LMAN2, F12, ACTG1, ITIH3, TMED10, MYO1G, RPS15A, ADGRF5, ETF1, TXNL1, CLIC4, CFHR2, C1S, GCA, EEF1A2, PCDH12, ACTR2, SOD2, PGLS, H4C1, PA2G4, GGCT, GOLM1, TUBA4B, PPP2R1A, PSMC3, ARPC2, LOX, PSME1, STX7, F10, TCP1, SERPING1, ETFA, SPARCL1, SVEP1, RAB27B, CA4, P4HB, DPYSL2, TBXAS1, RAB5C, VASN, TSPAN9, YWHAH, CD59, MPP1, TMEM33, PSMA7, CYCS, PSMB1, NPEPPS, RAP1B, PFN1, COL2A1, APOM, ACLY, SLC4A1, CRKL, PTPRG, ADD1, APOC3, TUBB, SRC, CASP14, VAT1, YWHAE, PLG, MFAP5, PLA2G7, RPS23, CSK, RSU1, ATP5PO, DDX5, PSMB5, SNCA, FGL1, ANXA6, AXL, C5, SH3BGRL, ITGA6, ITGA2B, ITGB1, LYPLA1, HCK, RAC1, RHOA, TMSB4X, PCBP2, NELL2, SERPINA6, PPIB, MAN1A1, FCGR3B, LASP1, RPL12, HMGB1, TMSB10, CA2, EMB, TKT, MMRN1, CYBB, LAMC1, VIM, ACAN, CCT4, PPP1CA, ROBO4, EPB42, PGD, SLC1A5, SELL, S100A11, MYL10, JCHAIN, RPL13, PPIC, CAPG, PTTG1IP, CPB2, SLC44A2, PARK7, TAGLN2, VTN, LSM3, CFHR1, CYC1, GNPTG, RBP4, ACTC1, PPBP, TNXB, ACTN4, LCN2, DIAPH1, ATP5F1A, PRKCSH, TUBB4B, RPS27A, BLVRB, S100A8, RAB35, ATRN, HPR, HGFAC, RAB6A, PSMA6, PRG4, CDH13, AGT, PSAP, S100A10, HSD17B12, HADH, CD47, ALOX12, IQGAP1, LPA, STOM, SELP, FARSA, SERPINA7, SPN, EEF1G, RAP1A, THBS1, FCN2, ATP5F1C, HP, GPX3, ITGA2, TMOD1, RUVBL1, STOML2, C1orf56, LYN, MIF, SELENOP, PRH1, CRISP3, PARVB, AHCY, CFHR4, CD163, PSMA4, YBX1, SPTA1, SELENBP1, AZGP1, UQCRC2, CNDP2, LGALS3BP, AFM, SPINK1, ARPC5, RPS11, A1BG, LMNA, GLO1, PCYOX1, ARPC3, GSTP1, MYL11, FBN1, CA1, FBLN5, MRC2, HSPE1, RECK, IGFBP3, SH3BGRL3, TGM3, APOA1, THY1, PAM, DSP, GPI, CORO1A, B2M, SAA4, F13B, CSTA, GRB2, NCAM2, RALB, HRG, CFH, NEO1, SLC2A3, LAMTOR1, COX7A2, FGA, ECH1, NHERF2, EFEMP2, FGFBP2, CETP, CDSN, BSG, PTPRC, PAFAH1B3, APOL1, LTA4H, MUCL1, RPS9, MDH2, CCN2, CDH6, QPCT, COL5A1, SERPINB1, ALDH1A1, TXNDC5, RHAG, PLXDC2, FABP1, IGFBP7, ADGRG6, AHSG, RACK1, LYZ, NNT, DSTN, CD44, APCS, UBE2N, APOA4, ADAMTS13, FCGBP, VSIG4, DMKN, IDE, CKB, MYL6, APOF, MFGE8, RPS19, APRT, IGF2R, IL6ST, MTPN, RPL6, SBSN, COL11A2, PROCR, C3, PDIA3, SPRR2D, C1RL, PTPRJ, KRAS, COL15A1, PTPRS, SEPTIN11, F7, EMILIN1, DBI, FH, FN1, RNASE1, TMOD3, TUBA4A, YWHAQ, ESD, RTN3, IL33R, AOC3, C1QA, SERPINH1, S100P, CYFIP1, PSMA1, SEPTIN7, KNG1, PTGES3, RARRES2, PVR, ACTR3, HSD17B10, HNRNPA2B1, MDH1, LRRC59, HBA1, GGH, ANG, C1QTNF3, RAB14, EPB41, AKR1B1, EIF6, AP2M1, CAPNS1, HSP90AB1, GPX1, TGM1, CD48, DDX3X, HPX, RPS18, ATP1A1, CAND1, RPL14, HNRNPA1, LAMP1, ERAP1, DDX6, PEBP1, B4GALT1, GOT1, LCP1, NDUFA13, PGAM1, PI16, S100A9, FSCN1, CST3, ADIPOQ, PEAR1, NHERF1, MEGF8, SERPINF1, MAPRE1, RHOG, SERPINA5, ENPP2, APOA2

Column: mmc2.xlsx-Pos_vs_Non_PEA-Unnamed_6; mmc2.xlsx-Neg_vs_non_PEA-Unnamed_6
Genes (51): TFF3, RETN, TNFSF13B, PRTN3, PON3, HSPG2, GRN, TNFRSF14, CDH5, SELP, PCSK9, SPON1, SPP1, TNFRSF11B, CHI3L1, EPHB4, FABP4, TFPI, MB, SELE, CD93, ITGB2, SCGB3A2, PI3, ALCAM, CHIT1, COL1A1, FAS, CXCL16, LTBR, TIMP4, CNTN1, TNFRSF10C, RARRES2, CCL24, CTSZ, AXL, CD163, AZU1, CPA1, GP6, EGFR, MPO, CPB1, CTSD, MEPE, CCL16, PGLYRP1, KLK6, CCL15, CSTB

Column: mmc2.xlsx-Upregulated_proteins_MS-Unnamed_67
Genes (9): LDLR, IL33R, HCK, GLIPR2, SAA2, LBP, SAA1, IL1RN, BASP1
